Gene lists read by software from the paper's tables and supplementary files (Rummagene). Names were converted to human gene symbols, whatever the organism studied; row order is not kept.

Genes (33): ABCA1 ABCA2 ABCA3 ABCB1 ABCB11 ABCB4 ABCB5 ABCB8 ABCC1 ABCC10 ABCC11 ABCC2 ABCC3 ABCC4 ABCC5 ABCC6 ABCE1 ABCG2 ACTB CCN1 CCN2 LATS1 LATS2 MST1 NOTCH1 POU5F1 SOX2 STK3 TEAD1 TEAD2 TEAD3 TEAD4 YAP1
Column: mmc1.docx-0-Gene
Caption: Supplementary material

Genes (10): GAPDH LATS1 LATS2 MST1 STK3 TEAD1 TEAD2 TEAD3 TEAD4 YAP1
Column: mmc1.docx-1-Antibodies
Caption: Supplementary material

Paper: PMC6154877
